Gene lists read by software from the paper's tables and supplementary files (Rummagene). Names were converted to human gene symbols, whatever the organism studied; row order is not kept.

Genes (7): SMAD4, CDKN2A, FGFR1, POLE, ERBB2, TP53, KRAS
Column: mmc1.pdf-1-Unnamed_2; mmc5.pdf-11-Unnamed_2

Genes (13): CSF1R, CHMP2A, CD274, CTLA4, ALK, FGFR1, FGFR2, EGFR, ESR1, BRAF, ETV6, FGFR3, B2M
Column: mmc1.pdf-2-Unnamed_0; mmc5.pdf-12-Unnamed_0

Genes (14): FGFR4, GZMA, NCOR2, NTRK1, ROS1, NRG1, RET, PRF1, NTRK2, NTRK3, MET, PDGFRA, PDCD1, FGR
Column: mmc1.pdf-2-Unnamed_2; mmc5.pdf-12-Unnamed_2

Genes (10): TP53, NRAS, PTPN11, RHOA, PIK3CA, TERT, MPL, SMAD4, PTEN, POLE
Column: mmc1.pdf-2-Unnamed_5; mmc5.pdf-12-Unnamed_5

Genes (50): ABRAXAS2, ANKRD11, MAML2, SPTA1, AFDN, SEC31A, ROS1, AACS, PLOD1, SPATS2, PIP5K1C, CEP57, PPP6R2, CYB561D2, SFTPA1, CABP5, RIGI, SF3A3, SSB, KDM3A, LAMB3, INPP4A, SEL1L3, FBLN1, PLXNA2, WDR6, CAMLG, UBE2G1, EPS8L1, ZBTB35, SMYD3, KHDC4, TULP4, IL21R, DTHD1, DLEC1, P3H3, TTC12, BACH1, NACC2, CLTC, ZNF599, RAB14, DNAJB9, CNOT2, ARHGEF7, TBC1D23, TTYH3, DST, NOL10
Column: mmc4.xlsx-LUAD-44-2665-TP_brief_summary-Unnamed_11

Genes (50): COL1A2, TMEM126B, GNB1, L3MBTL3, NELL2, TDRD5, ANTKMT, ROS1, TRPC4AP, METTL26, HPN, ARHGAP18, EPB41L5, COPS4, CLTC, ACTR5, IFT74, LRP1, COL18A1, DCN, ANKRD10, FUS, KIF20B, APTX, GNAS, NTN4, CASP8, SYMPK, TRAP1, IFI30, OGA, KCNMB4, ACTN1, ADCY9, TRABD, RHOA, ACSF3, CCDC25, STIP1, C19orf53, COL8A1, GNAI3, ILF3, CUL4A, R3HDM1, GPATCH2, COL1A1, KIAA0586, COL15A1, RBM39
Column: mmc4.xlsx-LUAD-44-2665-TP_brief_summary-Unnamed_13

Paper: PMC11873004
